Paper: PMC12683107
Gene lists read by software from the paper's tables and supplementary files (Rummagene). Names were converted to human gene symbols, whatever the organism studied; row order is not kept.

Column: mmc1.docx-2-Abdominal_fat
Genes (22): ANGPTL1 CYP1B1 CYRIA DOCK10 EEF2K EN1 FGF12 FOXF1 HOXA4 HOXA5 IRF6 MAML3 NPAS3 PHEX PIK3R1 PITX1 PRDM8 SAPCD2 SPSB4 SS18L2 UAP1L1 WT1

Column: mmc1.docx-2-Abdominal_fat_1
Genes (64): ACO2 ACOT6 AHSA1 AIFM1 AIMP2 BLMH CBX7 CCDC82 CCT6A CCT7 COQ10A COX10 CPNE3 CRBN CREBRF CS CTPS2 CYCS CYSLTR2 DAZAP1 FARSA FBXL3 FECH GOT2 HBP1 LTAP1 MBTD1 MPI MRPL55 MTMR14 NCOA7 NDUFB4 NDUFS1 NIFK NOP16 NOP2 NUBP2 OGFOD1 ORC5 PCMTD1 PDE12 PGM2L1 PLXNB2 PSMA5 PSMD3 PTGES3 RPL7L1 SARS1 SDF2L1 SELENOT SLC25A5 SLC35B1 SLC7A3 SNX9 STIP1 TNS3 TUBB4B TUBGCP5 TWF2 UTRN WDR47 XBP1 YARS1 ZMYND19

Column: mmc1.docx-2-Abdominal_fat_2
Genes (15): ANXA1 ASRGL1 BCAP29 CEPT1 CTSV FLRT3 LDLRAD3 LGMN LYSMD4 MINAR1 PDCD4 RND3 RNLS SYBU TANGO2

Column: mmc1.docx-2-Liver
Genes (26): ADA ADCY7 BCL11B CD226 CD247 CD3E CD8A CIITA CYTIP EOMES GNGT2 GPR132 IL12RB2 IL21R INPP5D INPPL1 JAK3 LRRK1 PLD4 PRKCQ RAB44 SCIN TIAM1 XCR1 ZAP70 ZNF366

Column: mmc1.docx-2-Liver_1
Genes (29): ADGRL4 ADORA2B C1QTNF7 CEP85L ENPP3 ERG FAT4 FCHSD2 GATA4 GYPC INPP4A LMO2 MYCT1 MYO7A OIT3 PLEKHG1 RELN RHOJ RNF150 SOX7 STAB2 STEAP4 TBC1D4 TGFBR3 TIE1 TMEM26 TSPAN7 VSTM4 VWF

Column: mmc1.docx-2-Liver_2
Genes (62): ACSS2 AGT AZIN2 C5 C8A CACNB1 CDV3 CFH COPB2 COPE DERL1 DNAAF9 DNAJB11 DNAJC10 DNAJC3 DYNLT3 ELL2 ENPEP ERLEC1 ERP29 GFPT1 GJA1 HOXA7 HYOU1 IGFBP2 LHX8 LRP2 MED13 NUCB2 OSTC PDIA3 PGM2 PLG PSMD14 RCN1 RER1 RGS9 RP2 RRBP1 SEC22A SEC22B SEC24C SEC61A1 SERP1 SERPINA10 SLC10A7 SRP14 SYCP1 TF THAP1 TIA1 TM9SF3 TMED3 TMEM106B TMEM131L TSLIG3A TTLL5 TUBB3 TUBB4B USO1 USP14 WARS1

Column: mmc1.docx-2-Liver_3
Genes (59): AHSA1 AMD1 APOH ARCN1 ASXL2 ATP11C ATP1A1 BCCIP BET1 BTBD6 C3orf18 CALR CANX CCT8 CCZ1 CLINT1 DEGS1 DNAJB9 ERO1B F10 F12 F2RL1 FRS3 HARS1 HSP90B1 HSPA5 KDM3B KLHL11 KPNA1 LRRC27 MAN2B2 MAPK13 MTURN NCKIPSD NOS2 ORM1 PDIA4 PHC3 PSMD12 PUM3 SAR1A SEC63 SF3B1 SLC30A5 SLC35G1 SLC52A3 SPCS2 SRP19 SSR1 STARD9 SYPL1 TPI1 TRNAU1AP TXNDC5 VCP VKORC1L1 YIPF4 YIPF5 YIPF6

Column: mmc1.docx-2-Liver_4
Genes (58): ABCC5 ACP2 ACSL3 AK4 AKR1A1 ALDOC ALG12 ALG6 AMPD2 ASXL1 C3 CACNA1S CALM2 CDYL2 CELSR3 CFAP92 CNPY2 DAD1 DERL3 DISP3 FCN2 FKBP4 FKBP8 GPI HPX HSP90AA1 IFTAP JADE1 KDELR2 KDM6A KLC1 LMLN MST1 OGA OTUB1 PCF11 PEX11B PLCG1 PLXNA2 PSMA7 RAPH1 RASGRP3 RINT1 RPN1 SASS6 SCN8A SEPTIN11 TARS1 TBCEL TEX9 TPRA1 TSPO TWF1 TXNDC11 USP45 XPO6 ZC3H12B ZNF326

Column: mmc1.docx-2-Liver_5
Genes (54): ABCC1 ABCC3 ABHD4 ADI1 ADIPOR2 AKNA ALG1 AMPD3 ANKRD44 ATP6V0D1 BBS9 CACNA2D1 CAPN5 CHD7 CHST4 COPG1 COX20 DDI2 DYNC1I1 EPCIP FARS2 GHSR GIMD1 GSTZ1 HEMK1 HSPA8 IKBKE KANK4 LPCAT1 MRPS35 NUP37 NXN ONECUT3 PDHB PEMT PGK2 PIANP PLAU PPFIA2 PYGL RDH10 SDC2 SHLD3 SLC38A9 STOML3 SYNE1 TPCN2 TTC7A USF1 USP10 WDR47 XYLB YARS1 ZFYVE27
